Gene lists read by software from the paper's tables and supplementary files (Rummagene). Names were converted to human gene symbols, whatever the organism studied; row order is not kept.

Genes (20): QSOX1, APOE, ACTB, ASAH1, FN1, CFI, SERPINA1, CFH, KRT8, DPP4, SFTPB, PIGR, CP, HSPG2, EFEMP1, C3, NPC2, CPM, CTSH, GAA
Column: 41598_2025_Article_7219.nxml-Table_3-Alternate_ID

Genes (14): GDF15, WFDC2, FTH1, TPPP3, TMSB4X, PSENEN, CYB5A, SQSTM1, SCGB3A2, CDKN1A, CAPS, EEF2, DNALI1, CTXN1
Column: 41598_2025_7219_MOESM2_ESM.xlsx-Supplementary_Table_1-Unnamed_13

Genes (15): FN1, VIM, COL6A3, COL1A2, NPC2, COL3A1, LGALS1, MT2A, COL1A1, WFDC2, TMSB4X, CYB5A, SPARC, S100A6, SQSTM1
Column: 41598_2025_7219_MOESM2_ESM.xlsx-Supplementary_Table_1-Unnamed_16

Genes (22): SLPI, EPHX1, ERO1A, TFF3, CRTAC1, FGG, XBP1, RNF141, ABHD2, CXCL17, WFDC2, PLAAT4, CHIA, SLC2A1, WFDC5, NPTX1, PCP4, HSD17B6, SOD3, SLC5A3, GSTA1, NDRG1
Column: 41598_2025_7219_MOESM2_ESM.xlsx-Supplementary_Table_2-Unnamed_1

Genes (25): DKK3, TPPP3, HHIP, ALPL, VCAN, ZCCHC12, CRTAC1, PLAAT4, NCKAP5, C11orf96, DENND3, NPC2, PGC, CEACAM6, PEG10, SLC4A5, HPGD, ABCC5, TESC, TRPC6, SUSD2, FN1, ACSL5, FASN, ITIH2
Column: 41598_2025_7219_MOESM2_ESM.xlsx-Supplementary_Table_2-Unnamed_4

Genes (18): CCDC141, PITPNM1, PGC, AQP3, WFDC5, LRRK2, TTN, DUS1L, CXCL13, KCTD12, VSTM4, SPARC, CDCA7L, ARNT, NAT14, PLCXD1, PUM1, CXCL14
Column: 41598_2025_7219_MOESM2_ESM.xlsx-Supplementary_Table_2-Unnamed_7

Genes (18): GRP, IGFBP2, PGC, VSTM4, HES6, HELLS, LGI3, CRYBB1, PEBP4, CLDN18, TUBB2B, TYMS, AK1, IGFBP5, WFDC5, BMP1, ASF1B, CCDC141
Column: 41598_2025_7219_MOESM2_ESM.xlsx-Supplementary_Table_2-Unnamed_10

Genes (18): CYP4B1, HSD17B6, PIGR, MS4A15, CRTAC1, GDF15, CEACAM6, TMEM190, CTXN1, CDC20B, TSPAN1, RSPH1, HES4, CYP1A1, PLAAT4, TRIB3, CDKN1A, PPP1R15A
Column: 41598_2025_7219_MOESM2_ESM.xlsx-Supplementary_Table_2-Unnamed_13

Genes (511): PGK1, LTBP3, QSOX1, GDI1, TXNDC5, CHMP1A, GNAI2, GLB1, LAMA5, APOH, CRYZ, UGGT1, ARSA, TGFBI, DPYSL2, APOB, CLEC3B, COTL1, RRAS2, EPS8L1, IQGAP1, PRSS2, S100A11, KRT7, LMNA, SFTPB, SIAE, PSAP, GLIPR2, PRKAR2A, RNASE1, FRK, HEXA, ERP29, PTPRS, BAIAP2, NOMO3, SCP2, FGG, HSP90AA1, UGDH, FUCA1, CALM1, POSTN, SPTBN1, CTSH, C7, KRT77, MINPP1, VCAN, IL1RAP, LYN, ANXA2, NECTIN2, BLVRA, CFH, VCP, YWHAZ, SMPDL3B, TNC, YWHAQ, PAM, C5, EFEMP2, HYOU1, CLU, HSP90B1, IST1, TPM4, FASN, NHERF2, MFGE8, PVR, HP, GANAB, MEGF8, NPC2, CTSA, MANBA, EEF1G, ECH1, CNDP2, MME, C6, LSR, TUBB3, FLNB, BROX, ACLY, TPI1, FGL1, LAMC1, MDH2, MVP, TMC4, MLEC, PLG, LDHB, ACTBL2, COL11A1, CRK, MSN, LGMN, GAS6, QPRT, GNS, CST3, COL12A1, CAPN2, CDC42, AHSG, YES1, H4C1, TMPRSS11E, HSPE1, ENO1, MYO1C, GAA, CST6, HSPD1, CTNNA1, APOD, HEXB, NCAM2, DYNC1H1, CFI, PXDN, PLEC, RAP1B, MYH9, AGT, SFTPA2, TSG101, RAB35, ACTB, BCAM, ITGA9, P4HB, NRP1, VPS4B, MAN1A1, RAB14, PACSIN2, GGCT, ATP11A, AGA, CFB, IDH1, ARPC1B, TCN1, MUC4, VPS29, PSMA1, YWHAB, CHMP4B, ATP5F1B, TIMP1, ERAP1, CPD, KRT19, TMEM106B, SLPI, IL6ST, MDH1, AFP, HDGF, C1orf116, CHMP1B, PCYOX1, LCP1, CPE, RAB8A, KRT2, DDR1, STX3, GNAS, TGFB1, CAP1, RACK1, EEF2, TALDO1, RAN, ICAM1, PCMT1, NRP2, EPS8L2, CCT8, TMPRSS2, PFN1, RNASET2, PTPRD, SSBP1, OSMR, MYO6, PROM1, GLOD4, ANOS1, FBLN1, APLP2, CLSTN1, NPTX1, NIBAN2, ATIC, B3GNT7, LMNB2, PPIB, FDPS, CTSB, TUBB, SERPINF1, DSTN, DIP2B, FCGBP, PEBP1, GPRC5C, ATP1A1, MYO1B, DCBLD2, WFDC2, ACP2, HNRNPAB, EPS8, PPP2R1A, ITGA1, VIM, UBA1, MGAT5, TCP1, YARS1, RAB1A, GPC1, COL3A1, GALNT1, GGH, HNRNPD, GLUD2, ABHD14B, GALNT10, GPI, GPC6, YWHAG, NUCLEOLIN, HSPA8, RAD23B, SDCBP, ACTR2, IGFALS, EHD4, SDC4, NPEPPS, TGFB2, PDIA3, KRT8, HFE, APOE, GSTA1, MYL6B, LAMB2, STXBP2, TMEM132A, PLBD2, PNP, C3, HLA-C, LRP2, LGI3, EPDR1, EZR, SELENBP1, RAB10, CTSC, CALR, HSP90AB1, SLC34A2, FOLR1, CAPG, GLG1, GOLM1, CHI3L2, LTF, LGALS3BP, SGSH, CNP, FLRT3, C1R, VSTM2L, FREM2, FAT1, SFTPD, ABCA3, PRSS22, ACTN4, TKT, VPS37B, HSPA5, SPINT1, ADAM9, THBS4, VCL, GALNT7, MAN2A1, RAC3, SERPING1, SORT1, GSN, CLTC, MXRA8, APP, SERPINA1, PIGR, LAMP1, RRBP1, PGD, BAIAP2L1, ATRN, PROM2, LAMA3, PRDX1, ATP1B1, C4A, AK2, PSMB6, CHI3L1, CAT, KRT35, CIB1, KRT1, CD47, MGAT1, TFRC, CFL2, GOT1, PSMA6, F2, ANXA5, PPIA, EFEMP1, CPVL, CD59, B4GAT1, KRT9, STMN1, ITGB1, GCNT1, GOT2, PLS1, ALCAM, FGA, PEBP4, FN1, KLK10, PLS3, FBLN5, EVPL, AKR1B1, CCT7, ERO1A, PSMB4, VWA2, PDCD6IP, CYB5A, CD109, DHX9, LAMC2, C1RL, XRCC5, PRDX6, PRKCSH, STOM, NAPSA, SPTAN1, TAGLN2, PRDX5, PGM1, PLOD1, AHCY, NAGA, PLAU, CTSD, NPNT, B2M, FUCA2, PPT1, PDGFD, NDRG1, ANXA1, PCBP1, STK26, LUM, WARS1, CNTN1, LMNB1, PLD3, FAM3C, CRTAC1, CLIC1, HSPG2, ARF3, YWHAE, AGRN, MUC1, PARK7, TMC5, GSR, PLOD3, HGFAC, THBS1, NDNF, ALB, AARS1, LAMB3, GPC4, PKM, AIFM1, RAB7A, ASAH1, PROS1, NUCB1, GC, RHOC, LCN2, ALDOC, CD55, FGB, C16orf89, ALDOA, EEF1A1, AP2B1, NEU1, IGF2R, GSS, PTK7, ST14, CPM, LDHA, A2M, KRT18, F11R, GNB2, GRB2, PA2G4, TFPI, DPP7, TF, C1S, PGC, KRT10, LYPLA1, FLNC, COMP, UGP2, RAB5B, ENO2, COPA, FLNA, CHMP4A, GDI2, ANXA4, GALNT2, GPNMB, QPCT, RDX, RRAS, CTSS, CDH1, GAPDH, CD9, TAOK1, LRG1, YWHAH, ALPL, IGFBP2, PCBP2, S100A14, CEACAM5, PDIA4, SERPINA3, NIBAN1, MAN2B1, TAOK3, ITIH2, GNB1, DNAJC3, DPP4, RNH1, CTSL, ULBP3, STEAP4, TUBB4B, AMY1B, RAB11A, H2BC12, ST13, LOXL2, UBB, WDR1, PRDX2, MYO1D, FAH, CTSZ, NHERF1, RAB5C, GMFB, CAPZB, DCXR, ACTR3, ARF4, PTPRF, CP, EHD1, HSPA1A
Column: 41598_2025_7219_MOESM2_ESM.xlsx-Supplementary_Table_4-Unnamed_6

Genes (6): AQP5, KRT19, PDPN, ABCA3, TJP1, SFTPB
Column: 41598_2025_7219_MOESM2_ESM.xlsx-Supplementary_Table_5-Unnamed_1

Paper: PMC12219739
